Gene lists read by software from the paper's tables and supplementary files (Rummagene). Names were converted to human gene symbols, whatever the organism studied; row order is not kept.

Genes (10): F2, F9, F10, F11, F8, F7, F3, ATP5PF, F12, F5
Column: v1.xml-Table_1-Family

Paper: PMC6842687
